Gene lists read by software from the paper's tables and supplementary files (Rummagene). Names were converted to human gene symbols, whatever the organism studied; row order is not kept.

Genes (12): CXCR2, HDC, BHLHE40, MITF, HBA2, AHRR, IL1B, HBA1, AHR, GATA2, CPA3, FLI1
Column: jir-16-2007.nxml--Genes
Caption: for all the RT-qPCRs, each in triplicate (n=3). The primer sequences are listed in **Table 2**  The Primer Sequences are ListedFLI1HDCIL1BBHLHE40AHRAHRRCXCR2GATA2MITFCPA3HBA1HBA2miR145U6

Paper: PMC10183177
